Paper: PMC9311602
Source: Rummagene, which extracts columns of genes from supplementary tables. Genes are given as human symbols even where the study used another organism, and not in the table's order.

Column: bioengineering-09-00306.nxml--Parameter
Caption: expression (HR = 0.97; 95% CI = 0.95–0.99; p < 0.05) were low-risk factors (**Table 1**)  Univariate cox analyses of the correlation of CSNK1E/GNA11/KLF9/THRAP3 expression with OS among KIRC patientsHRagegradestagegenderTMCSNK1EKLF9THRAP3GNA11
Genes (6): GNA11 HR TBXT KLF9 CSNK1E THRAP3
